Source: Rummagene, which extracts columns of genes from supplementary tables. Genes are given as human symbols even where the study used another organism, and not in the table's order.

Genes (14): GAPDH, MMP1, MMP13, MMP3, TLR1, TLR10, TLR2, TLR3, TLR4, TLR5, TLR6, TLR7, TLR8, TLR9
Column: jcm-10-04496.nxml--Gene_Name
Caption: method. The Taqman Probes used for the analysis of gene expression are listed in **Table 1**  TaqMan probes for gene expression analysisTLR1TLR2TLR3TLR4TLR5TLR6TLR7TLR8TLR9TLR10MMP1MMP3MMP13GAPDH

Paper: PMC8509240
